Paper: PMC3254449
Source: Rummagene, which extracts columns of genes from supplementary tables. Genes are given as human symbols even where the study used another organism, and not in the table's order.

Column: e-68-0o101.pdf-1-C1
Genes (8): C12orf57, C7, SUPT20H, C2, C4A, C3, C9, C5
